Gene lists read by software from the paper's tables and supplementary files (Rummagene). Names were converted to human gene symbols, whatever the organism studied; row order is not kept.

Genes (5): C2, C3, C4A, C5, C6
Column: 41467_2021_24844_MOESM6_ESM.xlsx-calibration-Sample_Name
Caption: Chromatographic separation was performed as described82 using a Waters ACQUITY UHPLC BEH C8 column (1**3**)  Supplementary Data 3

Genes (5): GNAI1, GNAI2, GNAI3, ZDHHC3, ZDHHC7
Column: 41467_2021_24844_MOESM4_ESM.xlsx-siRNAs-Unnamed_1
Caption: cells, purchased from ATCC (ATCC HTB-22), were cultivated in high-glucose DMEM (Gibco) supplemented with **1**  Supplementary Data 1

Paper: PMC8319428
